Paper: PMC7200761
Source: Rummagene, which extracts columns of genes from supplementary tables. Genes are given as human symbols even where the study used another organism, and not in the table's order.

Column: 41389_2020_228_MOESM8_ESM.docx-0-RAS_pathway_Genes
Caption: HAT1 is a histone acetyltransferase that regulates gene expression31,3**2**  Supplementary Table 2
Genes (311): MAPT, RAF1, PLA2G5, GNGT1, EGFR, NFKB1, WNT16, WNT2, HRAS, TGFB3, PLA2G4F, IGF1, LEF1, BDNF, WNT5A, SOS2, PLA2G10, CREBBP, WNT10B, DKK1, FZD3, AXIN1, VEGFC, CASP3, GADD45B, FGF22, MAPK1, SFRP2, NTF3, BMP6, FGF4, BAMBI, WNT7A, PDGFRB, BRAF, CXXC4, PIK3CG, DUSP4, MAP2K1, SHC3, PPP3R1, SKP2, PLAT, RAC2, FOS, FAS, GRB2, NRAS, CALML6, WNT4, PLA2G3, CACNB2, TGFBR2, FLT1, RPS6KA6, SMAD4, TFDP1, IL1A, CACNB4, RIN1, CACNA1E, STMN1, GRIN2A, IL1B, EFNA2, FGF5, NR4A1, DUSP2, PPP3R2, NKD1, MAP2K2, FGF19, INHBA, PIK3R2, MAPK3, CALML5, AXIN2, NF1, FGF14, CACNB3, RASGRF1, PPP3CB, SOST, AMH, TCF7L1, PLCG2, PRKACA, CCND3, MAP3K5, FGF11, PPP3CA, BMP5, LEFTY2, RPS6KA5, INHBB, TGFB2, CHUK, WNT5B, SMAD3, PLA2G2A, PDGFA, CACNA1C, CTNNB1, THBS1, HSPB1, CDKN2B, CACNG1, PIK3CD, ID2, FGFR2, CACNA2D3, CALML3, DUSP8, PIK3CB, LAT, GADD45A, AKT3, EFNA5, VEGFA, DAXX, MAP3K1, FGF12, NTRK2, FASLG, IKBKB, IKBKG, NTRK1, CACNA2D4, WNT3, PITX2, PLA1A, MAP3K8, RAC1, EPHA2, RASA4, BMP8A, RASAL1, MET, FZD9, ABL1, LEFTY1, ID1, MAP3K14, NGFR, SHC2, CACNA1D, BAD, PIK3CA, PTPRR, FGF3, DKK2, MECOM, PIK3R5, FGF13, FGF9, CCND1, MYC, SHC4, BMP4, CDC25B, BMP7, MAPK8, MAPK12, WNT10A, KIT, MAP3K20, WIF1, FLNC, PRKCB, NODAL, CACNA1G, PLA2G4E, HGF, PDGFB, WNT6, PTPN5, FGF23, RAC3, FGF2, MAP3K12, E2F5, PRKX, FGF6, RASGRP2, CD14, MAP3K13, DUSP6, ETS2, NOG, HSPA6, CACNG4, FZD7, PAK5, TBL1XR1, PRKCA, ANGPT1, RELA, SFRP4, SOX17, KRAS, GRIN2B, ACVR1B, FGF16, CACNA2D1, FGF17, RRAS2, PLA2G4A, BCL2L1, RHOA, SHC1, EFNA1, EFNA3, PDGFRA, DUSP10, GRIN1, SP1, PIK3R3, SKP1, AKT2, WNT11, PLA2G4C, DKK4, PDGFC, CUL1, CACNA1H, GNG12, FGF18, CCND2, CSF1R, GSK3B, WNT2B, TP53, FGF8, FGF10, SFRP1, FGF1, FOSL1, PRKACG, SOS1, ID4, PAK3, AKT1, FLNA, MAPK10, PRKACB, FZD2, FZD10, FGFR1, KITLG, DUSP5, FGFR3, TNF, GNG4, ACVR1C, LTBP1, TIAM1, FST, MMP7, NFATC1, DDIT3, IFNG, RASGRF2, CACNA2D2, CACNG6, IL1R1, PLCB1, SMAD2, FZD8, MAPK8IP1, PRKCG, PIK3R1, IL1R2, WNT7B, FGF7, FGFR4, EP300, AFDN, HSPA2, PPP2R1A, PPP3CC, PTPN11, APC, EGF, PLCB4, TGFB1, MAPK9, PLD1, GADD45G, PPP2CB, GNG7, FGF20, JUN, IGF1R, BMPR1B, BMP2, FOXO4, ACVR2A, VEGFD, MAP2K6, RASGRP1, HSPA1A, NGF, GDF6, MAPK8IP2, CAMK2B, MAP2K4, PGF, RBX1, GPC4, PDGFD, FGF21
